Gene lists read by software from the paper's tables and supplementary files (Rummagene). Names were converted to human gene symbols, whatever the organism studied; row order is not kept.

Genes (92): RBM42, FMR1, ENOX1, CELF3, PTBP1, CELF6, KHDRBS3, RBMS1, PABPC5, PCBP3, HNRNPA2B1, SNRNP70, DAZAP1, SRSF1, FXR1, CPO, HNRNPH2, MBNL1, HNRNPL, TIA1, HNRNPK, HNRNPAB, RBM38, PCBP2, RBMS3, PCBP1, PPRC1, PABPC3, ZNF638, HNRNPC, PABPC1, ESRP2, PABPN1, SF1, HNRNPLL, MSI1, HNRNPR, RBP1, ZCRB1, CPEB4, CELF5, SNRPA, SRSF7, ANKHD1, FXR2, RBM3, HNRNPA1L2, IGF2BP3, CPEB2, YBX1, SRSF10, KHDRBS1, CELF4, RIT2, HNRNPA1, TARDBP, RBM5, G3BP2, RBM8A, RBM45, RBM6, KHDRBS2, YBX2, QKI, RBM24, A1CF, MATR3, SRSF9, U2AF2, CNOT4, RBM41, LIN28A, FUS, RBM4, SAMD4A, SART3, RBM47, PABPC4, UBL3, SRSF2, HNRNPCL1, RBM46, SFPQ, ZC3H14, RALY, SRP54, RBM28, IGF2BP2, RSF1, RBFOX1, SRSF6, ZC3H10
Column: 41467_2018_4559_MOESM13_ESM.xlsx-Dataset_S11-Unnamed_2
Caption: the four RBP families that we focused on, and many additional RBPs (Supplementary Datasets **11**)  Supplementary Data 11

Genes (98): SNRPA, RBFOX1, PCBP3, SRSF9, RBM41, ALYREF, RBPMS, MSI1, SYNCRIP, CPEB4, U2AF2, RBM38, CELF1, SREK1, IGF2BP2, RBM3, FUS, HNRNPCL1, PABPC4, A1CF, FXR1, KHDRBS1, PCBP2, FXR2, RBMS1, RBM8A, RBM28, PPRC1, SFPQ, RBM45, MBNL1, PCBP1, RBM4, G3BP2, TIAL1, SRSF10, HNRNPK, HNRNPL, RBM5, HNRNPA1L2, RBM24, IGF2BP3, EIF2S1, CNOT4, PUF60, CPEB2, PTBP1, CELF5, HNRNPC, ELAVL1, LIN28A, RBM42, ZNF638, ANKHD1, ENOX1, SLIRP, MEX3D, YBX1, TARDBP, PABPC5, SRSF2, SNRPB2, RBM6, RALY, HNRNPA2B1, ZC3H10, ZCRB1, PABPN1, SAMD4A, HNRNPA1, HNRNPLL, PUM1, MATR3, SRSF7, KHDRBS2, SNRNP70, ZC3H14, ESRP2, TDRKH, CELF4, QKI, HNRNPR, PABPC3, SRSF1, SART3, RBMS3, DAZAP1, PABPC1, RBM47, CELF6, SF1, SF3B4, RBM46, KHDRBS3, YBX2, FMR1, HNRNPH2, TIA1
Column: 41467_2018_4559_MOESM13_ESM.xlsx-Dataset_S11-Unnamed_4
Caption: the four RBP families that we focused on, and many additional RBPs (Supplementary Datasets **11**)  Supplementary Data 11

Paper: PMC5989265
